Paper: PMC6999024
Gene lists read by software from the paper's tables and supplementary files (Rummagene). Names were converted to human gene symbols, whatever the organism studied; row order is not kept.

Column: Table_7.xlsx-Sheet1-Unnamed_2
Caption: novel DE lncRNAs (252 up-regulated and 124 down-regulated) after PDCoV infection (p < 0.05; **Supplementary Table S7**)  Click here for additional data file
Genes (16): CLCN4 DUSP9 EIF2AK2 GPX3 IFIH1 IFT54 ITCH ITGB8 KIFC2 MAP2K1 MAP3K7 MORC4 SSH2 TNFRSF21 TXLNA WWC3
